Paper: PMC9710143 (part 1 of 2)
Source: Rummagene, which extracts columns of genes from supplementary tables. Genes are given as human symbols even where the study used another organism, and not in the table's order.

Column: 40478_2022_1470_MOESM5_ESM.xlsx-niaaaascore_astro_promoters_DG-ensembl_gene_id
Caption: of global methylation levels with NIA-AA A score in neurons (spearman rho = − 0.**5**)  Additional file 5: Statistics for all significant differentially methylated promoter regions (DMPTs). This file contains multiple tables with statistics for all significant differentially methylated promoter regions (DMPTs) detected through the analysis explained in this manuscript
Genes (1009): AASDHPPT, ABCA4, ABCB9, ABCC5, ABCG4, ABHD14A, ACACB, ACSL3, ACTB, ACTR6, ACVR2B, ADCY5, ADGRG5, ADORA1, ADPRS, ADSS2, AFG3L2, AGAP3, AGBL4, AGFG1, AHDC1, AHSG, AIF1L, AKAP8, AKR1C2, AKT1, ALDH1B1, ALDOC, ALK, ALKAL1, ALKBH1, ALKBH8, AMBN, AMER2, AMIGO1, AMT, ANGEL2, ANGPT4, ANKRD22, ANKRD65, ANXA9, APBB1IP, APCDD1, APOBEC2, APOF, APOL1, APOM, ARB2A, ARG1, ARHGAP29, ARHGAP39, ARHGEF15, ARPIN, ARPIN-AP3S2, ARRDC2, ART4, ASB2, ASPN, ASTN2, ATAD3C, ATF6B, ATG3, ATG4D, ATL3, ATP10B, ATP13A3, ATP5ME, ATP6V0B, ATP6V1F, ATRNL1, B3GALNT1, B3GNT7, BACH2, BAG4, BCL2L15, BCO1, BDKRB1, BEST2, BHLHE40, BICD2, BLID, BLTP3B, BNIP5, BOK, BPI, BPNT2, BRWD1, BSX, BTG1, BUB1B, C10orf120, C11orf86, C17orf75, C1QC, C20orf144, C2orf66, C6orf163, C9orf43, CA14, CACNA1C, CAD, CALCRL, CALM1, CALML5, CALML6, CAPSL, CARMIL1, CARS1, CASQ2, CATSPERG, CBFA2T3, CBX5, CCDC107, CCDC126, CCDC157, CCDC28A, CCDC32, CCDC69, CCDC71L, CCDC78, CCDC87, CCK, CCKAR, CCL24, CCL27, CCN4, CCNK, CCR9, CCT8L2, CD163L1, CD19, CD1B, CD300LD, CD300LF, CD302, CD37, CD53, CD7, CD80, CD84, CDC14A, CDCP2, CDK18, CDK2AP1, CDKL1, CDPF1, CDRT4, CEACAM16, CEACAM4, CENPP, CEP295NL, CEP55, CEP57, CEP72, CFAP126, CFAP157, CFAP298, CFAP298-TCP10L, CFB, CHCHD4, CHCHD5, CHD8, CHDH, CHRAC1, CHRD, CHTF18, CIMIP2A, CITED4, CKMT2, CLCA2, CLDN4, CLDN5, CLEC7A, CLIC4, CLIP4, CLK3, CMKLR2, CNDP1, CNDP2, COL15A1, COL16A1, COL1A1, COL2A1, COL5A2, COL8A2, COMTD1, COQ5, CORO1C, COX14, COX15, CR1, CRABP1, CRACD, CREB3L2, CRELD2, CRIPTO, CRNKL1, CRYBA4, CRYZ, CSHL1, CSNK2B, CST11, CST9L, CSTA, CSTF2T, CTCF, CTRB1, CTXN3, CUL2, CWC15, CWF19L1, CXXC4, CYBRD1, CYP11B1, CYP27C1, CYP2F1, CYP4F12, DCAF13, DCN, DCTN4, DDIAS, DDX18, DEFB125, DEK, DENND10, DENND4B, DENR, DEPDC4, DESI2, DHX33, DIPK1A, DLX1, DMRT2, DNAH7, DNAJA2, DNAJB2, DNAJC13, DNAJC18, DNM1L, DOCK1, DPH3, DPPA4, DRAM2, DSCAM, DTHD1, DTWD1, DTX3L, DUOX1, DUSP8, DYSF, E2F4, EDEM2, EEF1AKMT3, EEF2K, EFCAB8, EFHC1, EFL1, EFNA1, EFNA2, EFS, EGF, EHBP1, EIF6, EIPR1, ELK4, ELN, EMILIN1, EMP2, EMP3, EPB41, EPOR, EPPIN-WFDC6, ERGIC3, ESS2, ETS1, EXOC3L4, FABP9, FAM110C, FAM193A, FAM241A, FAM91A1, FANCL, FARP2, FBLIM1, FBXO11, FBXO40, FBXO43, FCF1, FECH, FEM1A, FGF19, FIGNL1, FKTN, FLI1, FLNC, FNDC1, FOLR1, FOXR1, FPR2, FRG1, FSTL4, FTL, FXYD4, FYB1, FYTTD1, FZD7, GAP43, GATAD1, GATC, GBP2, GDF5, GFRA2, GGT1, GH1, GIGYF2, GIMAP1, GIP, GJA4, GLB1L, GLO1, GLP1R, GLS, GLTPD2, GLUD1, GLYATL1, GLYATL2, GMFB, GNAT1, GNPTG, GPBP1, GPNMB, GPR142, GPR17, GPR37L1, GPR88, GPSM2, GPX2, GRIA1, GRK6, GSN, GTF2A1, GUCA2A, GUCD1, GZF1, H1-5, H2AC1, H2AX, H2BC1, HABP4, HCRT, HELZ2, HEPACAM, HIP1R, HIVEP2, HK3, HLA-G, HLTF, HMGXB4, HNRNPR, HNRNPU, HOGA1, HP1BP3, HPN, HSP90AB1, HYPK, ICA1, ICAM2, IGDCC4, IGFL1, IGSF21, IL10, IL10RB, IL16, IL17B, IL17REL, IL1R1, IL22RA2, INAFM1, INO80E, INPP1, IPO4, IQGAP1, ISM1, ITGAM, ITGB3BP, ITPA, ITPRID1, ITPRIPL2, IVD, IYD, IZUMO1R, JMJD4, JMJD6, KCNC3, KCNJ11, KCNK18, KDM1A, KDM4B, KDM5B, KDSR, KHDRBS2, KHNYN, KIAA1755, KIF2B, KIF3B, KLB, KLF5, KLHDC8B, KLHL6, KLK1, KLK6, KPNA3, KPNA4, KRIT1, KRT28, KRT3, KRT71, KRT72, KRT79, KRT84, KRTAP10-10, KRTAP10-2, KRTAP11-1, KRTAP19-4, KRTAP19-6, KRTAP27-1, LAMA4, LAMB1, LAMTOR1, LAP3, LARP1B, LCE2A, LCORL, LEFTY1, LELP1, LFNG, LGALS13, LGMN, LILRA1, LILRB1, LIMK1, LIPJ, LIPN, LMOD1, LMX1A, LNX2, LOXHD1, LOXL1, LRP12, LRP4, LRRC14, LRRC2, LRRC38, LRTM1, LST1, LXN, LY6D, LY6G5C, LYLDT1, LYPD6, LYZ, LYZL2, MADCAM1, MADD, MAK16, MALRD1, MAN2B1, MAN2B2, MANBAL, MANF, MAP3K4, MAP3K8, MAP4K3, MAP6D1, MAPK8IP3, MAPT, MB, MBTD1, MCL1, MCM10, MCM7, MDN1, ME2, MECOM, MED17, MED4, METTL23, MGME1, MGST2, MICAL3, MINAR2, MINDY4, MIPEP, MLANA, MLNR, MMAA, MMP26, MMRN1, MPP2, MPPED1, MPV17, MPZL1, MPZL2, MRGPRX2, MRPL22, MRPL3, MRPS23, MRPS26, MS4A18, MS4A3, MSANTD3, MSGN1, MSL1, MSL2, MT1H, MTF1, MTRES1, MUC17, MUCL3, MXD1, MXRA7, MYADM, MYBPC3, MYL10, MYLIP, MYLK2, MYO1B, MYOD1, MYOT, MZB1, NABP2, NAGA, NAGLU, NAT9, NELFB, NEO1, NFAT5, NFYB, NGFR, NHEJ1, NINJ2, NLRP6, NME9, NOC3L, NOD2, NOP53, NOPCHAP1, NOS3, NOTCH4, NPAT, NPHP3, NPL, NPPB, NQO2, NR1H3, NSD2, NT5C3A, NTMT2, NTNG1, NTNG2, NUAK2, NUB1, NUP85, OAF, OARD1, OBI1, ODAD1, OR10AG1, OR10G2, OR10G7, OR10J1, OR10S1, OR10V1, OR2C1, OR2D2, OR2G6, OR2T8, OR2W1, OR2Y1, OR4C6, OR4D11, OR4F6, OR4X1, OR51E2, OR51G2, OR51T1, OR52K1, OR52N1, OR5W2, OR6B3, OR6C68, OR6K3, OR6K6, OR6V1, OR6X1, OR6Y1, OR7A5, OR7G2, OS9, OST4, OSTN, P2RY13, PAIP2B, PAQR3, PARP9, PCDH10, PCNX2, PCYOX1L, PDAP1, PDE6H, PDHX, PDLIM3, PEG10, PF4, PFKFB2, PFKP, PGLS, PGLYRP2, PGM2, PGM2L1, PHF20L1, PHLDB1, PHTF1, PI15, PI4K2A, PIGC, PIGG, PIGH, PIM3, PIRT, PITPNM3, PKHD1, PLA2G1B, PLA2G2D, PLAC9, PLB1, PLEKHJ1, PLXNC1, PLXND1, PMP2, PNOC, POFUT4, POLR2F, POM121L12, POPDC2, POU4F1, PPFIBP2, PPIB, PPP1R10, PPP1R15A, PPP1R2, PPP1R27, PPP2R2C, PPP2R3A, PPP3R2, PPP6C, PPP6R2, PRAP1, PRDX5, PRELID2, PRG4, PRLH, PRMT3, PROC, PROCA1, PROM2, PRR27, PRR5L, PRSS48, PSMB11, PSMB8, PSMB9, PSPC1, PTCH1, PTDSS1, PTDSS2, PTGR3, PTH, PTK2, PTN, PTP4A3, PWWP3A, PXDNL, PYGB, QSER1, R3HDML, RAB11FIP2, RAB1B, RAB2B, RABGAP1L, RAD18, RAD54L2, RALGPS1, RAPGEF1, RASSF6, REN, REST, RET, RFTN2, RGMB, RGPD4, RGS12, RHEBL1, RIMKLA, RIPK3, RIPOR2, RLBP1, RMC1, RMDN2, RMND5B, RNF125, RNF175, RNF180, RNF212B, RNF216, ROS1, RPAP3, RPL4, RPP40, RPS24, RRBP1, RRH, RSAD1, RSBN1L, RTP3, S100B, SACK1C, SALL4, SAXO2, SAXO4, SBK3, SCARA5, SCGB1D1, SCGB1D4, SCN1B, SCN3A, SDE2, SEC14L6, SECISBP2, SECISBP2L, SELP, SEMA3G, SEMA4D, SEMA5A, SEPTIN11, SEPTIN8, SERPINA6, SERPINB2, SERPINH1, SESTD1, SETBP1, SETD5, SETD9, SETDB2, SF3A3, SFTPC, SGCE, SGSH, SH2D2A, SH2D3C, SH3BP1, SH3PXD2A, SH3TC2, SHD, SHKBP1, SHLD2, SHROOM1, SIGIRR, SIRPB2, SIRT5, SLAIN2, SLAMF9, SLC16A5, SLC17A8, SLC22A12, SLC22A6, SLC25A25, SLC25A34, SLC27A6, SLC28A1, SLC2A8, SLC34A1, SLC34A2, SLC35A5, SLC37A2, SLC38A8, SLC39A4, SLC45A4, SLC48A1, SLC4A1, SLC51B, SLC5A5, SLC6A7, SLC6A9, SLC7A6OS, SLC7A9, SLC9A9, SLCO6A1, SLIT2, SLMAP, SLX9, SMAD2, SMCO4, SMG6, SMIM11, SMIM3, SMIM8, SNX3, SNX31, SORBS3, SOWAHB, SOX5, SOX6, SPA17, SPACA7, SPACDR, SPAG7, SPATA31F1, SPDEF, SPEM1, SPHK1, SPI1, SPP1, SRCAP, SRI, SRP9, SRSF6, SRSF9, SSNA1, SSR2, SSTR4, SSUH2, ST13, ST3GAL4, ST3GAL5, STAC2, STAP1, STAT5B, STK17B, STK38, STK40, STKLD1, STOML3, STON1, STON1-GTF2A1L, STRAP, STX11, STX16, STXBP3, STXBP6, SUOX, SURF4, SYNDIG1L, SYNE3, TAB2, TADA1, TAF12, TAF1D, TAGAP, TAP1, TAPBPL, TARS3, TAS2R13, TBC1D14, TBC1D4, TBXT, TCAF1, TCEA1, TCF21, TCF7L1, TCFL5, TDRD7, TECR, TGIF2, TGIF2-RAB5IF, TGM3, THEM5, THOC6, THOP1, TIE1, TIMD4, TIMELESS, TIMP4, TIPRL, TKFC, TLE6, TM2D3, TM6SF1, TMC8, TMED3, TMEM107, TMEM119, TMEM150B, TMEM196, TMEM212, TMEM267, TMEM40, TMEM43, TMEM44, TMEM52, TMEM80, TMEM91, TMEM92, TMOD1, TMOD4, TMPRSS11E, TMPRSS6, TMPRSS7, TNF, TNNI3, TNNT3, TOM1L2, TOMM5, TOP1MT, TOPORS, TOR1B, TP53I3, TPCN2, TPM4, TPRX1, TRAF3IP2, TRIAP1, TRIM38, TRIM46, TRIM49B, TRIM49D1, TRIML1, TRPV6, TSPAN2, TSSK2, TSTD1, TTC21B, TTLL13, TTYH2, TUBA4A, TUBGCP2, TULP4, TUT7, TXK, UAP1L1, UBA3, UBE2F, UGT1A7, UGT1A8, UGT8, UHMK1, UHRF2, USP13, USP33, USP36, USP44, USP49, UTF1, VAMP8, VAPA, VEGFA, VGLL3, VMO1, VPS9D1, VSIG2, VTCN1, VWA5B1, VWA7, WBP1L, WDCP, WDR12, WDR31, WDR83, WFDC12, WFDC2, WNT2B, WNT7B, WRAP53, XBP1, XPNPEP3, YJEFN3, YLPM1, YPEL2, YTHDF2, YWHAZ, YY1AP1, ZBED4, ZBTB11, ZBTB22, ZBTB7B, ZDHHC11, ZEB2, ZFPM1, ZMAT2, ZNF100, ZNF136, ZNF180, ZNF324, ZNF33B, ZNF404, ZNF408, ZNF473, ZNF486, ZNF511, ZNF524, ZNF66, ZNF667, ZNF740, ZNF747, ZNF780B, ZNF823, ZNF862, ZSCAN18, ZSCAN5C

Column: 40478_2022_1470_MOESM5_ESM.xlsx-niaaaascore_astro_promoters_DG-external_gene_name
Genes (1021): AASDHPPT, ABCA4, ABCB9, ABCC5, ABCG4, ABHD14A, ACACB, ACSL3, ACTB, ACTR6, ACVR2B, ADCY5, ADGRG5, ADORA1, ADPRS, ADSS2, AFG3L2, AGAP3, AGBL4, AGFG1, AHDC1, AHSG, AIF1L, AKAP8, AKR1C2, AKT1, ALDH1B1, ALDOC, ALK, ALKAL1, ALKBH1, ALKBH8, AMBN, AMER2, AMIGO1, AMT, ANGEL2, ANGPT4, ANKRD22, ANKRD65, ANXA9, APBB1IP, APCDD1, APOBEC2, APOF, APOL1, APOM, ARB2A, ARG1, ARHGAP29, ARHGAP39, ARHGEF15, ARPIN-AP3S2, ARRDC2, ART4, ASB2, ASPN, ASTN2, ATAD3C, ATF6B, ATG3, ATG4D, ATL3, ATP10B, ATP13A3, ATP5ME, ATP6V0B, ATP6V1F, ATRNL1, B3GALNT1, B3GNT7, BACH2, BAG4, BCL2L15, BCO1, BDKRB1, BEST2, BHLHE40, BICD2, BLID, BLTP3B, BNIP5, BOK, BPI, BPNT2, BRWD1, BSX, BTG1, BUB1B, C10orf120, C11orf86, C17orf75, C1QC, C20orf144, C2orf66, C6orf163, C9orf43, CA14, CACNA1C, CAD, CALCRL, CALM1, CALML5, CALML6, CAPSL, CARMIL1, CARS1, CASQ2, CATSPERG, CBFA2T3, CBX5, CCDC107, CCDC126, CCDC157, CCDC28A, CCDC32, CCDC69, CCDC71L, CCDC78, CCDC87, CCK, CCKAR, CCL16, CCL23, CCL24, CCL27, CCN4, CCNK, CCR9, CCT8L2, CD163L1, CD19, CD1B, CD300LD, CD300LF, CD302, CD37, CD53, CD7, CD80, CD84, CDC14A, CDCP2, CDK18, CDK2AP1, CDKL1, CDPF1, CDRT4, CEACAM16, CEACAM4, CENPP, CEP55, CEP57, CEP72, CFAP126, CFAP157, CFAP298, CFB, CHCHD4, CHCHD5, CHD8, CHDH, CHRAC1, CHRD, CHTF18, CIMIP2A, CITED4, CKMT2, CLCA2, CLDN4, CLDN5, CLEC7A, CLIC4, CLIP4, CLK3, CMKLR2, CNDP1, CNDP2, COL15A1, COL16A1, COL1A1, COL2A1, COL5A2, COL8A2, COMTD1, COQ5, CORO1C, COX14, COX15, CR1, CRABP1, CRACD, CREB3L2, CRELD2, CRIPTO, CRNKL1, CRYBA4, CRYZ, CSHL1, CSNK2B, CST11, CST9L, CSTA, CSTF2T, CTCF, CTRB1, CTXN3, CUL2, CWC15, CWF19L1, CXXC4, CYBRD1, CYP11B1, CYP27C1, CYP2F1, CYP4F12, DCAF13, DCN, DCTN4, DDIAS, DDX18, DDX52, DEFB125, DEK, DENND10, DENND4B, DENR, DEPDC4, DESI2, DHX33, DIPK1A, DLX1, DMRT2, DNAH7, DNAJA2, DNAJB2, DNAJC13, DNAJC18, DNM1L, DOCK1, DPH3, DPPA4, DRAM2, DSCAM, DTHD1, DTWD1, DTX3L, DUOX1, DUSP8, DYSF, E2F4, EDEM2, EEF1AKMT3, EEF2K, EFCAB8, EFHC1, EFNA1, EFNA2, EFS, EGF, EHBP1, EIF6, EIPR1, ELK4, ELN, EMILIN1, EMP2, EMP3, EPB41, EPOR, EPPIN-WFDC6, ERGIC3, ESS2, ETS1, EXOC3L4, FABP9, FAM110C, FAM193A, FAM241A, FAM91A1, FANCL, FARP2, FBLIM1, FBXO11, FBXO40, FBXO43, FCF1, FECH, FEM1A, FGF19, FIGNL1, FKTN, FLI1, FLNC, FNDC1, FOLR1, FOXR1, FPR2, FRG1, FSTL4, FTL, FXYD4, FYB1, FYTTD1, FZD7, GAP43, GATAD1, GATC, GBP2, GDF5, GFRA2, GGT1, GH1, GIGYF2, GIMAP1, GIP, GJA4, GLB1L, GLO1, GLP1R, GLS, GLTPD2, GLUD1, GLYATL1, GLYATL2, GMFB, GNAT1, GNPTG, GPBP1, GPIHBP1, GPNMB, GPR142, GPR17, GPR37L1, GPR88, GPSM2, GPX2, GRIA1, GRK6, GSN, GTF2A1, GUCA2A, GUCD1, GZF1, H1-5, H2AC1, H2AX, H2BC1, HABP4, HCRT, HELZ2, HEPACAM, HIP1R, HIVEP2, HK3, HLA-G, HLTF, HMGXB4, HNRNPR, HNRNPU, HOGA1, HP1BP3, HPN, HSP90AB1, HYPK, ICA1, ICAM2, IGDCC4, IGFL1, IGSF21, IL10, IL10RB, IL16, IL17B, IL17REL, IL1R1, IL22RA2, INAFM1, INO80E, INPP1, IPO4, IQGAP1, ISM1, ITGAM, ITGB3BP, ITPA, ITPRID1, ITPRIPL2, IVD, IYD, IZUMO1R, JMJD4, JMJD6, KCNC3, KCNJ11, KCNK18, KDM1A, KDM4B, KDM5B, KDSR, KHDRBS2, KHNYN, KIAA1755, KIF2B, KIF3B, KLB, KLF5, KLHDC8B, KLHL6, KLK1, KLK6, KPNA3, KPNA4, KRIT1, KRT28, KRT3, KRT71, KRT72, KRT79, KRT84, KRTAP10-10, KRTAP10-2, KRTAP11-1, KRTAP19-4, KRTAP19-6, KRTAP27-1, LAMA4, LAMB1, LAMTOR1, LAP3, LARP1B, LCE2A, LCORL, LEFTY1, LELP1, LFNG, LGALS13, LGMN, LILRA1, LILRB1, LIMK1, LIPJ, LIPN, LMOD1, LMX1A, LNX2, LOXHD1, LOXL1, LRP12, LRP4, LRRC14, LRRC2, LRRC38, LRTM1, LST1, LXN, LY6D, LY6G5C, LYLDT1, LYPD6, LYZ, LYZL2, MADCAM1, MADD, MAK16, MALRD1, MAN2B1, MAN2B2, MANBAL, MANF, MAP1LC3B2, MAP3K4, MAP3K8, MAP4K3, MAP6D1, MAPK8IP3, MAPT, MB, MBTD1, MCL1, MCM10, MCM7, MDN1, ME2, MECOM, MED17, MED4, METTL23, MGME1, MGST2, MICAL3, MINAR2, MINDY4, MIPEP, MLANA, MLNR, MMAA, MMP26, MMRN1, MPP2, MPPED1, MPV17, MPZL1, MPZL2, MRGPRX2, MRPL22, MRPL3, MRPS21, MRPS23, MRPS26, MS4A18, MS4A3, MSANTD3, MSGN1, MSL1, MSL2, MSMB, MT1H, MTF1, MTRES1, MUC17, MUC8, MUCL3, MXD1, MXRA7, MYADM, MYBPC3, MYL10, MYLIP, MYLK2, MYO1B, MYOD1, MYOT, MZB1, NABP2, NAGA, NAGLU, NAT9, NELFB, NEO1, NFAT5, NFYB, NGFR, NHEJ1, NINJ2, NLRP6, NME9, NOC3L, NOD2, NOP53, NOPCHAP1, NOS3, NOTCH4, NPAT, NPHP3, NPL, NPPB, NQO2, NR1H3, NSD2, NT5C3A, NTMT2, NTNG1, NTNG2, NUAK2, NUB1, NUP85, OAF, OARD1, OBI1, ODAD1, OR10AG1, OR10G2, OR10G7, OR10J1, OR10S1, OR10V1, OR2AG1, OR2C1, OR2D2, OR2G6, OR2T8, OR2W1, OR2Y1, OR4C16, OR4C6, OR4D11, OR4F6, OR4X1, OR51B2, OR51B5, OR51E2, OR51G2, OR51T1, OR52K1, OR52N1, OR5W2, OR6B3, OR6C68, OR6K3, OR6K6, OR6V1, OR6X1, OR6Y1, OR7A5, OR7G2, OS9, OST4, OSTN, P2RY13, PAIP2B, PAQR3, PARP9, PCDH10, PCNX2, PCYOX1L, PDAP1, PDE6H, PDHX, PDLIM3, PEG10, PF4, PFKFB2, PFKP, PGLS, PGLYRP2, PGM2, PGM2L1, PHF20L1, PHLDB1, PHTF1, PI15, PI4K2A, PIGC, PIGG, PIGH, PIK3R6, PIM3, PIRT, PITPNM3, PKHD1, PLA2G1B, PLA2G2D, PLAC9, PLB1, PLEKHJ1, PLXNC1, PLXND1, PMP2, PNOC, POFUT4, POLR2F, POM121L12, POPDC2, POU4F1, PPFIBP2, PPIB, PPP1R10, PPP1R15A, PPP1R2, PPP1R27, PPP2R2C, PPP2R3A, PPP3R2, PPP6C, PPP6R2, PRAP1, PRDX5, PRELID2, PRG4, PRLH, PRMT3, PROC, PROCA1, PROM2, PRR27, PRR5L, PRSS48, PSMB11, PSMB8, PSMB9, PSPC1, PTCH1, PTDSS1, PTDSS2, PTGR3, PTH, PTK2, PTN, PTP4A3, PXDNL, PYGB, QSER1, R3HDML, RAB11FIP2, RAB1B, RAB2B, RABGAP1L, RAD18, RAD54L2, RALGPS1, RAPGEF1, RASL10B, RASSF6, RBP3, REN, REST, RET, RFTN2, RGMB, RGPD4, RGS12, RHEBL1, RIMKLA, RIPK3, RIPOR2, RLBP1, RMC1, RMDN2, RMND5B, RNF125, RNF175, RNF180, RNF212B, RNF216, ROS1, RPAP3, RPL4, RPP40, RPS24, RRBP1, RRH, RSAD1, RSBN1L, RTP3, S100B, SACK1C, SALL4, SAXO2, SAXO4, SBK3, SCARA5, SCGB1D1, SCGB1D4, SCN1B, SCN3A, SDE2, SEC14L6, SECISBP2, SECISBP2L, SELP, SEMA3G, SEMA4D, SEMA5A, SERPINA6, SERPINB2, SERPINH1, SESTD1, SETBP1, SETD5, SETD9, SETDB2, SF3A3, SFTPC, SGCE, SGSH, SH2D2A, SH2D3C, SH3BP1, SH3PXD2A, SH3TC2, SHD, SHKBP1, SHLD2, SHROOM1, SIGIRR, SIRPB2, SIRT5, SLAIN2, SLAMF9, SLC16A5, SLC17A8, SLC22A12, SLC22A6, SLC25A25, SLC25A34, SLC27A6, SLC28A1, SLC2A8, SLC34A1, SLC34A2, SLC35A5, SLC37A2, SLC38A8, SLC39A4, SLC45A4, SLC48A1, SLC4A1, SLC51B, SLC5A5, SLC6A7, SLC6A9, SLC7A6OS, SLC7A9, SLC9A9, SLCO6A1, SLIT2, SLMAP, SLX9, SMAD2, SMCO4, SMG6, SMIM11, SMIM23, SMIM3, SMIM8, SNX3, SNX31, SORBS3, SOWAHB, SOX5, SOX6, SPA17, SPACA7, SPACDR, SPAG7, SPATA31F1, SPDEF, SPEM1, SPHK1, SPI1, SPP1, SRCAP, SRGAP2, SRI, SRP9, SRSF6, SRSF9, SSNA1, SSR2, SSTR4, SSUH2, ST13, ST3GAL4, ST3GAL5, STAC2, STAP1, STAT5B, STK17B, STK38, STK40, STKLD1, STOML3, STON1, STON1-GTF2A1L, STRAP, STX11, STX16, STXBP3, STXBP6, SUOX, SURF4, SYNDIG1L, SYNE3, TAB2, TADA1, TAF12, TAF1D, TAGAP, TAP1, TAPBPL, TARS3, TAS2R13, TBC1D14, TBC1D4, TBXT, TCAF1, TCEA1, TCF21, TCF7L1, TCFL5, TDRD7, TECR, TGIF2, TGIF2-RAB5IF, TGM3, THEM5, THOC6, THOP1, TIE1, TIMD4, TIMELESS, TIMP4, TIPRL, TKFC, TLE6, TM2D3, TM6SF1, TMC8, TMED3, TMEM107, TMEM119, TMEM150B, TMEM196, TMEM212, TMEM267, TMEM40, TMEM43, TMEM44, TMEM52, TMEM80, TMEM91, TMEM92, TMOD1, TMOD4, TMPRSS11E, TMPRSS6, TMPRSS7, TNF, TNNI3, TNNT3, TOM1L2, TOMM5, TOP1MT, TOPORS, TOR1AIP2, TOR1B, TP53I3, TPCN2, TPM4, TPRX1, TRAF3IP2, TRIAP1, TRIM38, TRIM46, TRIM49B, TRIM49D1, TRIML1, TRPV6, TSPAN2, TSSK2, TSTD1, TTC21B, TTLL13, TTYH2, TUBA4A, TUBGCP2, TULP4, TUT7, TXK, TXNIP, UAP1L1, UBA3, UBE2F, UGT1A1, UGT1A7, UGT8, UHMK1, UHRF2, USP13, USP33, USP36, USP44, USP49, UTF1, VAMP8, VAPA, VEGFA, VGLL3, VMO1, VPS9D1, VSIG2, VTCN1, VWA5B1, VWA7, WBP1L, WDCP, WDR12, WDR31, WDR83, WFDC12, WFDC2, WNT2B, WNT7B, WRAP53, XBP1, XPNPEP3, YJEFN3, YLPM1, YPEL2, YTHDF2, YWHAZ, YY1AP1, ZBED4, ZBTB11, ZBTB22, ZBTB7B, ZDHHC11, ZEB2, ZFPM1, ZMAT2, ZNF100, ZNF136, ZNF180, ZNF324, ZNF33B, ZNF404, ZNF408, ZNF473, ZNF486, ZNF511, ZNF524, ZNF66, ZNF667, ZNF740, ZNF747, ZNF780B, ZNF823, ZNF862, ZSCAN18, ZSCAN5C

Column: 40478_2022_1470_MOESM5_ESM.xlsx-niaaaascore_endo_promoters_DG-ensembl_gene_id
Genes (244): ABCA9, ABCB8, ADCY4, AHCTF1, AIRIM, AKR1D1, ALKBH4, ALKBH5, ALS2, ANKIB1, ANKRD12, ANKRD28, ANXA3, APCDD1, APLP2, ARFIP2, ASAH1, ASS1, ATM, ATXN7, BAG4, BAIAP2, BNIP3, BORCS6, BPIFC, C11orf24, C15orf62, C1QC, CA11, CACUL1, CBLN3, CBX7, CCDC88B, CCR4, CCT2, CDC34, CDCA4, CDCA8, CDKN2A, CES2, CFAP300, CGB2, CHD8, CHP1, CNDP2, COQ5, CREB3L2, CTCF, CTDNEP1, CTXN1, CXCR5, CYTH4, DBNDD2, DCLRE1B, DDX42, DDX51, DNAJC13, DOCK1, DUSP8, EEA1, EFL1, EFNA2, EIF4B, EME2, ENAH, ENTPD2, EPS8, ERICH3, EXD3, EXOSC2, FAM222B, FAM234A, FAM76B, FAM78A, FDPS, FEM1C, FERMT3, FOXO1, FYTTD1, GADD45B, GALNT4, GATC, GLS, GLUD1, GNB4, GP1BB, GPR37L1, GSR, GSTA4, GZF1, HAUS8, HNRNPLL, HP1BP3, IER5L, IKZF2, IKZF4, INSYN1, INTS10, ISOC1, ITM2B, JPT2, KCNA4, KCTD6, KDSR, KIF23, KLRD1, KPNA4, KRIT1, LCP2, LIG3, LPCAT4, LRWD1, MADCAM1, MADD, MAP2K1, MAP3K3, MARCHF7, MEN1, METRN, MGME1, MGRN1, MRPS10, MTMR4, MTNAP1, MUCL1, MYH9, MYO9B, NAPEPLD, NAT9, NCOR2, NDST2, NDUFB7, NME3, NOC2L, NOL4L, NOP56, NPC1, NPHP4, NPPB, OCIAD2, OR4D2, PA2G4, PDCD6, PER1, PFDN5, PHETA1, PIGH, PIK3R2, PLA2G15, PLA2R1, PLGRKT, PMCH, PNPLA1, PNPLA6, POC1B-GALNT4, POFUT4, POLE3, POMT1, PPP1R9B, PRKD3, PSMG1, PTCD2, PWWP3A, RABGAP1L, RAC1, RANBP9, RAP2B, RASSF8, RBM17, RBSN, RCOR3, RECQL4, REEP6, RFC2, RGMB, RIPK3, RPL27A, RRP7A, RXFP4, SAAL1, SAMD4A, SAXO2, SCARB2, SCMH1, SEPTIN11, SERTM1, SETD5, SEZ6L2, SFPQ, SFXN4, SH2B1, SKIC2, SLC25A22, SLC31A1, SLC6A2, SMC2, SMO, SNRK, SOBP, SPACDR, SRI, STMN3, STX10, SUCLG1, SUGT1, SYNGR2, TAGAP, TAOK1, TCF3, TCFL5, TCP11L1, TLCD1, TMED10, TMEM217, TMEM263, TMEM267, TPD52L2, TPST1, TRAF3, TRAF7, TRAIP, TRAK1, TSEN34, TSPAN5, TTLL11, TUFM, TYMP, UBALD1, UBE2B, UBTF, UQCRC1, USP33, USP36, VAMP1, VPREB1, VPS35, WASL, XPO6, ZBED4, ZNF318, ZNF34, ZNF709, ZNF843, ZW10

Column: 40478_2022_1470_MOESM5_ESM.xlsx-niaaaascore_endo_promoters_DG-external_gene_name
Genes (240): ABCA9, ABCB8, ADCY4, AHCTF1, AIRIM, AKR1D1, ALKBH4, ALKBH5, ALS2, ANKIB1, ANKRD12, ANKRD28, ANXA3, APCDD1, APLP2, ARFIP2, ASAH1, ASS1, ATM, ATXN7, BAG4, BAIAP2, BNIP3, BORCS6, BPIFC, C11orf24, C15orf62, C1QC, CA11, CACUL1, CBLN3, CBX7, CCDC88B, CCR4, CCT2, CDC34, CDCA4, CDCA8, CDKN2A, CES2, CFAP300, CGB2, CHD8, CHP1, CNDP2, COQ5, CREB3L2, CTCF, CTDNEP1, CTXN1, CXCR5, CYTH4, DBNDD2, DCLRE1B, DDX42, DDX51, DNAJC13, DOCK1, DUSP8, EEA1, EFNA2, EIF4B, EME2, ENAH, ENTPD2, EPS8, ERICH3, EXD3, EXOSC2, FAM222B, FAM234A, FAM76B, FAM78A, FDPS, FEM1C, FERMT3, FOXO1, FYTTD1, GADD45B, GALNT4, GATC, GLS, GLUD1, GNB4, GP1BB, GPR37L1, GSR, GSTA4, GZF1, HAUS8, HNRNPLL, HP1BP3, IER5L, IKZF2, IKZF4, INSYN1, INTS10, ISOC1, ITM2B, KCNA4, KCTD6, KDSR, KIF23, KLRD1, KPNA4, KRIT1, LCP2, LIG3, LPCAT4, LRWD1, MADCAM1, MADD, MAP2K1, MAP3K3, MEN1, METRN, MGME1, MGRN1, MRPS10, MTMR4, MTNAP1, MUCL1, MYH9, MYO9B, NAPEPLD, NAT9, NCOA4, NCOR2, NDST2, NDUFB7, NME3, NOC2L, NOL4L, NOP56, NPC1, NPHP4, NPPB, OCIAD2, OR4D2, PA2G4, PDCD6, PER1, PFDN5, PHETA1, PIGH, PIK3R2, PLA2G15, PLA2R1, PLGRKT, PMCH, PNPLA1, PNPLA6, POC1B-GALNT4, POFUT4, POLE3, POMT1, PPP1R9B, PRKD3, PSMG1, PTCD2, RABGAP1L, RAC1, RANBP9, RAP2B, RASSF8, RBM17, RBSN, RCOR3, RECQL4, REEP6, RFC2, RGMB, RIPK3, RPL27A, RRP7A, RXFP4, SAAL1, SAMD4A, SAXO2, SCARB2, SCMH1, SERTM1, SETD5, SEZ6L2, SFPQ, SFXN4, SH2B1, SKIC2, SLC25A22, SLC31A1, SLC6A2, SMC2, SMO, SNRK, SOBP, SPACDR, SRI, STMN3, STX10, SUCLG1, SUGT1, SYNGR2, TAGAP, TAOK1, TCF3, TCFL5, TCP11L1, TLCD1, TMED10, TMEM217, TMEM263, TMEM267, TPD52L2, TPST1, TRAF3, TRAF7, TRAIP, TRAK1, TSEN34, TSPAN5, TTLL11, TUFM, TYMP, UBALD1, UBE2B, UBTF, UQCRC1, USP33, USP36, VAMP1, VPREB1, VPS35, WASL, XPO6, ZBED4, ZNF318, ZNF34, ZNF709, ZNF843, ZW10

Column: 40478_2022_1470_MOESM5_ESM.xlsx-niaaaascore_olig_promoters_CBM-ensembl_gene_id
Genes (551): AAR2, ABHD16A, ABTB1, ACAD8, ADAMDEC1, ADAP1, ADCK1, ADHFE1, ADNP2, ADPRHL1, AHDC1, ALKBH6, ANAPC15, ANKRD60, ANKRD65, ANP32B, ANXA4, AP2S1, APH1B, APIP, APOL6, APPL1, AQP12A, ARF4, ARHGDIG, ARHGEF15, ARSK, ATAT1, ATG4C, ATP2C2, AXL, B3GALT4, BARD1, BBS7, BCL11A, BDP1, BFSP1, BLOC1S4, BOD1, BRI3BP, BTBD10, BTBD3, C11orf97, C2CD2, C2orf76, C2orf80, C8orf34, C8orf76, CACNG1, CAMTA2, CAPN12, CAV3, CBX2, CCDC126, CCDC40, CCDC43, CCND2, CD247, CDC6, CDK11A, CDK14, CDKAL1, CDS2, CELF4, CELSR3, CENPE, CERS5, CFAP20, CFAP276, CFI, CGA, CHAD, CHL1, CIMIP2B, CIMIP5, CINP, CLDND1, CLEC17A, CLEC3A, CLIC1, CNEP1R1, COL13A1, CORT, COX16, CPSF7, CPT1A, CRISP1, CSNK2B, CTSZ, CTTN, CXCL13, CYP2A13, DACT1, DACT2, DARS2, DBI, DCAF10, DCLK2, DDX4, DDX47, DHDDS, DHX35, DIS3, DLEU7, DNAI4, DOLK, DPH2, DPP8, DPY19L4, DSTN, DYRK1B, ECRG4, EDF1, EFHC1, EIF4G3, ELAPOR1, ELF2, ELL, EPAS1, EPC1, ERBB3, ERICH6, ERVW-1, ESYT3, ETFB, EXOC3L4, EXOSC4, F11, FAM124B, FAM13A, FAM168B, FAM20A, FAM24A, FAM8A1, FANCA, FBN1, FBXO7, FERMT2, FIGNL1, FLAD1, FOXA3, FOXD2, FOXP4, FSHR, FUBP3, FXR1, FXYD5, FYTTD1, GADD45A, GAL3ST3, GAPVD1, GARIN1B, GARRE1, GASK1B, GBP7, GFM1, GHRH, GMIP, GON4L, GORASP1, GRM2, GSPT1, GTF2E1, GUCA1C, GUCD1, GUCY2C, HAX1, HDHD2, HEG1, HESX1, HHATL, HIGD1A, HLA-DQB2, HMGCS1, HNF4A, HNMT, HOXC5, HP1BP3, HS3ST2, HSPE1, HSPE1-MOB4, IFRD1, IFT25, IFT27, IGBP1C, IL18RAP, IL31RA, IQCC, IQCF6, IQGAP2, ITGB1, ITGB8, ITIH1, IVD, IVNS1ABP, JAML, JAZF1, KAT14, KBTBD3, KCND3, KCNE1, KCNE3, KCNE4, KCNK7, KDM1A, KDM5B, KIF13B, KIF18B, KIR3DL2, KLB, KLF1, KLF15, KLHL17, KLHL36, KMT2B, KRT72, KRTAP2-4, KRTAP5-6, KRTCAP2, LASP1NB, LAX1, LCLAT1, LDLRAD2, LECT2, LIF, LIMK2, LIN7A, LIPT1, LRRC34, LRRC72, LSM10, LTBP2, LYPD6B, LYSMD1, LZTS2, MACROD2, MBD3, MBNL2, MBTD1, MCM4, MEPCE, METTL25B, METTL5, MGAT5, MGME1, MICA, MIER1, MINPP1, MISFA, MKI67, MKNK2, MMP15, MMP20, MON1B, MPHOSPH6, MPND, MPST, MPZL3, MRGPRF, MRPS12, MRPS6, MSH6, MSMO1, MT1M, MTAP, MTBP, MTMR12, MTRFR, MYH1, MYL2, MYOD1, NAB1, NAGK, NANOGNB, NAT1, NCOA3, NDRG4, NDUFA12, NDUFV1, NETO2, NEURL3, NEUROD4, NGDN, NKTR, NLRC5, NLRP14, NMB, NME9, NMI, NOC2L, NOMO1, NPTN, NR1H3, NRCAM, NSL1, NT5M, NUAK1, NUP188, NUP54, NXPH1, OC90, OPRK1, OR13J1, OR1F1, OR2A14, OR2G3, OR2J1, OR2V1, OR4C6, OR4D1, OR4F6, OR51B4, OR51I1, OR51M1, OR51Q1, OR5B12, OR6K2, OR6X1, OR7C2, ORMDL1, OS9, OSBPL5, OTUD6B, P2RY12, PAX8, PCCA, PCDHB4, PCDHGA10, PCP2, PDIK1L, PET117, PEX11A, PGK2, PHIP, PHKG2, PHYHD1, PHYHIP, PIANP, PIBF1, PIP4K2C, PKHD1L1, PKLR, PLK4, PLK5, PMCH, PMS1, POLR1G, PPP1R13L, PPP1R17, PPP1R18, PPP1R36, PPT2, PRCD, PROB1, PRR30, PSAP, PSRC1, PTGES2, PTGES3L, PTGES3L-AARSD1, PTPRB, RABGAP1, RAC2, RALGAPA2, RALGPS2, RAPGEF4, RASL12, RBL1, RGL1, RGS11, RILPL1, RND1, RNF7, RNFT2, RPL17, RPL27, RPRD1A, RPS3A, RPUSD4, RTN2, RUNDC1, RWDD3, SACK1D, SACK1E, SAMSN1, SATB2, SCARF2, SDAD1, SDHAF1, SEC14L2, SECTM1, SENP1, SERTAD3, SETX, SF3B2, SGSM3, SH2D3C, SH3GLB2, SHOC1, SIK1, SIN3B, SIVA1, SLC12A3, SLC12A7, SLC16A3, SLC17A2, SLC25A18, SLC26A1, SLC27A3, SLC29A2, SLC2A10, SLC30A10, SLC38A2, SLC5A3, SLC5A5, SLC66A3, SLC71A2, SLC7A8, SLC9C1, SMARCA2, SMARCA5, SMCO1, SMYD5, SNAPC5, SNX24, SNX9, SOCS2, SOS2, SPATA16, SPATC1L, SPICE1, SPINK6, SPIRE2, SPO11, SPOPL, SPRING1, SPRR3, SRGN, SRP14, SRP72, SRSF5, SSR3, SSU72, STAP2, STMN2, STOML2, STRIT1, STRN4, STYXL1, SUGT1, SULT1C2, SUMO2, SWT1, SYCN, SYT11, TAB2, TAOK1, TAS2R41, TATDN3, TBC1D15, TBC1D16, TBC1D22B, TECPR2, TEKT4, TEX19, TEX46, TGOLN2, THAP2, THOC6, TINF2, TIPE2, TM2D1, TMCO2, TMED4, TMEM179, TMEM184A, TMEM217, TMEM220, TMEM223, TMEM253, TMEM35B, TMEM59, TMEM59L, TMIGD3, TMT1B, TNFRSF10B, TNFRSF8, TNKS2, TOP1, TOP2B, TOX2, TP53, TP53AIP1, TP63, TPI1, TPR, TRAK1, TRAP1, TREH, TREML4, TRIM55, TSGA10, TSPO2, TTBK2, TTC5, TUBA3D, TUBB, TUBB8B, TUSC1, UBA5, UBE2Q1, UBE2S, UBE2V2, UBR5, UCP2, UMPS, USP31, USP32, VAC14, VCAN, VN1R1, VPS9D1, WDR45B, WDR93, WDTC1, WFDC6, WT1, XPO6, ZBTB26, ZDHHC20, ZFP57, ZFP69B, ZHX1, ZNF114, ZNF233, ZNF273, ZNF350, ZNF385B, ZNF44, ZNF487, ZNF541, ZNF551, ZNF607, ZNF624, ZNF823, ZNF837, ZNF853, ZNF99, ZNFX1, ZPBP2, ZSWIM4
